Source: Rummagene, which extracts columns of genes from supplementary tables. Genes are given as human symbols even where the study used another organism, and not in the table's order.

Genes (36): HNRNPC, CPNE6, TMEM156, RPL18A, PVALB, CRELD2, CBARP, GJA10, TMA16, GPAT2, LIPI, SPATA31D3, CCNB3, PRAMEF10, SEMA3A, COX7A2L, KCNQ3, SIX1, TRIM41, EIF2S2, OR5C1, SPATA31C1, DIP2C, RPL39L, CGB2, AEN, SERP2, DENND6A, CA7, TFPI2, SLC7A8, MYH11, DNAH17, TBC1D3C, LCN15, DPY30
Column: v1.xml-TABLE_6-Unnamed_0

Paper: PMC6606355
